Gene lists read by software from the paper's tables and supplementary files (Rummagene). Names were converted to human gene symbols, whatever the organism studied; row order is not kept.

Genes (14): TP53 RECQL4 CFTR MERTK FANCA ATM MLH1 RAD51C BRCA2 BRCA1 ATR RAD50 CHEK2 MUTYH
Column: cimb-46-00471.nxml-Table_2-Gene

Paper: PMC11352756
